Paper: PMC4692127
Source: Rummagene, which extracts columns of genes from supplementary tables. Genes are given as human symbols even where the study used another organism, and not in the table's order.

Column: scd.2015.0262.nxml-Table-Gene
Caption: technologies. Polymerase chain reaction (PCR) was then performed using the primer sequences shown in **Table 1**  Primer Sequences Used for RT-PCR to Assess Gene Expression of Components of the Wnt Signaling Pathway and Photoreceptor Differentiation Markers in hMSCβ-ACTINWNT2BWNT3AWNT5BWNT8BWNT11FZD1FZD4FZD5FZD7β-CATENINDKK1RHODOPSINNR2E3RECOVERIN
Genes (11): DKK1, FZD1, FZD4, FZD5, FZD7, NR2E3, WNT11, WNT2B, WNT3A, WNT5B, WNT8B
